Source: Rummagene, which extracts columns of genes from supplementary tables. Genes are given as human symbols even where the study used another organism, and not in the table's order.

Genes (436): MTOR, IL18BP, RTTN, WDFY3, AKT3, STK4, CCDC7, GLG1, CTNNA1, FANCL, AP3M1, ZBTB6, CARF, PCMT1, GBE1, TAOK3, PTCD2, ASCC3, RASA1, SLC35A4, SYT14, GSK3B, RABGGTB, DMXL2, EVI2B, OMD, CLIC4, OTUD4, ADK, NISCH, RERE, METTL15, FOXJ3, LIMK2, GARIN2, F2, OMG, SUSD2, DDX10, ANKHD1, RASAL2, PIK3R3, MIPOL1, MICU1, EVI2A, OTUD7B, ALDH2, NLN, HTRA2, CHD9, MTBP, ALMS1, PTK2, ACBD6, TPGS2, POGLUT3, CADM2, LOXL4, GGT5, COX6C, PLEK2, MDK, SENP8, ANGPTL7, EML5, NUMA1, FAXDC2, EMSY, VRK2, UEVLD, MTREX, ANGPTL2, DENND1B, NEK11, BAP1, BOLA1, IDE, STAG1, MAPT, MSH4, NSD3, IFT80, TLX2, BDH2, HSD17B12, SGTB, SRM, ANGPTL1, ZFAND3, ASPN, AKAP9, STAB1, RBM15B, G2E3, HSF2BP, ANKRD17, EIF2S1, STRADA, NPAT, XPR1, LETM2, MAPKAP1, USP1, ZBTB26, RANBP17, DIMT1, ARID2, ARL13B, PLA2G12B, BRAF, TCF12, KIAA1328, VPS39, ANAPC10, KCNJ13, CDK8, STX17, BTRC, NT5C2, PKN2, ADD3, EPS15, PPP6R3, MYO5A, VIL1, PSMD1, SPTBN1, HBP1, RB1, MCU, BIRC6, SMARCC1, CHRM4, QTMAN, SIAH1, PHF7, NDUFC1, EPB41L2, ATP6V1D, DYNLRB1, LDHC, TARDBP, FBN1, ORC1, SENP7, CEP350, GTF2F2, HERC4, PSMC5, PTPN21, DNAH1, POLR3B, PALS1, R3HCC1L, TIMP4, RALGPS1, SMC4, SND1, CDC40, PLPP1, ABHD17B, HELZ, HCN3, LIG3, MACF1, H2BC12L, DDHD2, RCBTB2, AIMP1, RTN3, PRIM2, NR6A1, CENPK, ASTE1, CDK13, ERBIN, UBE2R2, RSRC1, FGFR1, ASB17, TBC1D19, TRIM23, MOGS, ABCC11, GTF3C1, CPEB3, RUSC1, TRIM59, MGARP, SMARCD2, KIF2A, HS2ST1, PLCL2, EIF4G3, UBAP2, TEX14, HTR2B, SBDS, MPHOSPH8, EXOSC10, MED1, INSM2, CCNH, GPHN, DCDC1, MYO9A, SCMH1, TLK2, ITCH, RPS6KC1, IARS1, PKLR, ZRANB3, CSPG5, SPPL3, LDHA, ICA1L, SV2A, FNDC3A, WBP1, GPR22, SCAMP3, ECM2, LOXL3, DIS3, NSUN3, MASP2, BRAP, AUP1, FBXL20, SF3B4, ATP2C1, EPB41L5, NIPBL, MYCBP2, PHF20, PIGU, GIGYF2, ORC4, TAOK1, DDX42, ANGPTL3, GANC, TEX10, LRRFIP2, EIF4EBP3, BMP8A, POLK, OSBPL8, ACVR2A, SHOX2, TTC19, RAB3GAP1, INVS, SPATA6, PPP1R12A, PACSIN3, NBEAL1, GBA1, FANCC, CABIN1, MBNL1, CORO6, OIT3, RALGAPA1, C9orf85, RABGAP1L, SERPINA10, HCN1, ARFGAP2, RALGPS2, CTPS1, PLPP5, CYP51A1, KIF18A, CHD6, PTPN4, PCCB, MED13L, MRPL13, SHTN1, ACAT1, WASF1, MAN1A2, STRIP2, TBC1D5, BPTF, IMPG2, TRRAP, OGN, DENND4A, DHX29, CCDC47, DUS4L, CAPN3, DQX1, PIBF1, EPB41, SIRT1, TRMT5, COP1, SIPA1L1, DOK1, MAP1LC3A, NR2E3, PRKAR2B, SERPIND1, NR1I2, MAST2, ELP4, WDR12, WDFY2, TYW1, GPR52, TNNC1, ZMYM2, RRP1B, RABGAP1, KMT2E, ZNF106, KATNIP, KIF1B, RFFL, SEMA4F, CNNM2, MRPS27, SCAND1, LATS1, FDPS, DOCK3, INO80B, ASH1L, SYN2, GPR21, RAPGEF6, IPO11, PI4KA, ERCC8, ABCE1, CENPE, LBX2, ZEB1, COG5, MLH1, NUP43, RAD51C, SRPK2, ACAD10, LRRC70, PMCH, ATM, NUBPL, KCTD4, NF1, NAA15, CNOT9, CKAP5, RSF1, CNOT8, CD2AP, BCAP29, SUPT3H, SPAG9, SLC24A1, MAPK1, USP37, PPP4R4, MAP3K3, DNAJC24, VPS13B, SDCCAG8, EVI5, MRPL53, TUT4, DGKZ, CERT1, TPST1, IPPK, PIGL, GLMN, LDHAL6A, MANF, ANKRD28, STH, GIT1, APBB3, MAP4K4, TOMM34, TBC1D32, PCGF1, ISL2, ANKHD1-EIF4EBP3, NCOA2, VCL, PAX6, ZNF804A, PCNX1, SCFD1, SSH2, PROS1, SLC38A6, SCAPER, PSPC1, TLX3, NUP37, MIB1, LRRC4, EPM2AIP1, STK3, CLK2, NCOR1, ZNF148, LRRTM2, ENTREP3, TLK1, FTSJ3, COMMD1, RNF121, LPAR6, ACER3, USP15, NOL8, DHFR2, AAMDC, ERP44, HACE1, MNAT1, BMPR2, TSG101, FUT8, STRBP, IL21R, UGGT2, LRP11, DOCK7, TTC17
Column: pgen.0020142.st001.xls-European-European
Caption: the most excess LD minimizes the differences in LD between genic and intergenic regions (**Table S1**)  The Top 3% of Genes that Contribute the Most to the Excess LD in Genes(47 KB XLS)  Click here for additional data file

Genes (367): CAB39, ZEB1, PIK3CB, WASF1, NUMA1, CSTF3, CERT1, G2E3, MCM4, AGO1, MRPS18B, ATM, GPR52, BCL2L1, DHX16, PPP6R3, CDC40, COL9A2, PLCG1, IPMK, LOXL4, LIPT1, N4BP1, BACH1, NSUN3, TEX14, TPR, ITFG1, SLC35E2B, MAP1A, NUTF2, MRPL30, PPP1R10, FNDC3A, MASP2, BRAF, TMEM184C, PIAS2, BIRC6, TMED10, AKAP9, EPM2A, EIF2B2, ECM2, KMT2C, NSD3, SNX11, FUT8, APPBP2, SENP8, NOL8, TLK2, CCDC47, NCOA2, ATAT1, TRRAP, ZC2HC1C, MARK1, ZHX3, POLB, NPAT, DOCK3, ASPN, SPAST, ARID4B, PIGP, OGA, SRM, SHTN1, PPFIA1, KIF18A, DHFR2, UBE2R2, KIAA1328, R3HCC1L, HS2ST1, CRTC2, MAST2, SLC39A1, ENKD1, PLPP1, FTSJ3, OMG, MTBP, HERC4, USP3, ARMH3, ABCD3, ARK2N, CDK11A, RPS27, SH2B3, SEC24B, TAF15, PDS5B, FGF7, DNM1L, NT5C2, STRADA, TUT4, ANGPTL3, IARS1, CCNH, LRRIQ1, RASA1, OGN, NRN1L, GNB1, PIGS, C6orf136, NCOA1, EDC4, UBAP2, TMCO2, PSMG1, MANF, TASOR, MTOR, NMU, SMARCC1, KDM3B, DDHD2, PRR3, CSPG5, BLTP2, SUSD2, CCL5, HECTD2, ARID2, IL18BP, MAP3K3, CHRM4, ABCF1, SPAG5, TARDBP, METTL15, MRPS27, FGF8, VPS13B, UNC119, VPS26C, ODR4, ARL13B, TBC1D5, MRPL13, EVI2A, DHX30, NEK9, MDK, CTNNA1, DOCK7, BICD2, CCDC59, RCOR1, FAM53C, SUPT6H, GPR21, LRRTM2, JTB, GALK2, NUP210L, NUDCD3, GGPS1, CNOT6L, CLOCK, NOTCH2, POLK, ACAT1, EHBP1, FKBP3, GIT1, USP54, NPM3, SMARCD2, C9orf85, TM6SF1, CREB3L4, BRWD1, TMEM165, PHIP, NR1I2, DPEP2, PIK3R4, FOXN1, PRG4, RGS3, ANGPTL7, CYP51A1, RLF, SCFD1, MELK, TBR1, PRKDC, MSS51, GARIN2, ORC1, PTCD2, MYO9A, CHD9, ZBTB6, PALS1, TOMM20, NFE2L1, GFPT1, DGKZ, AGO3, SPRED1, ABHD17B, SMARCAD1, TP53BP1, SLC12A4, PSKH1, CISD1, IKBKB, OMD, ITSN2, PROCA1, REEP2, PROS1, PIK3R3, DHX29, SIRT1, OTX1, SENP7, CLASP1, ALDOC, ATXN2, BTRC, TMEM243, PLPP5, HSD17B12, URI1, RABGAP1, PUM1, NLRC4, COX6C, GNL1, GPHN, DYNC1LI2, IMPG2, HACE1, VPS13C, NPTN, ANXA7, SLCO6A1, FBXL22, TSGA10, FCHO2, RAD51C, POLQ, PKN2, STRC, EIF4G3, RANBP10, SHPRH, EMSY, PPP3CB, ARIH1, RNF121, STXBP5, PRIM2, POGLUT3, SSH2, PMCH, ZNF148, USP34, PPP1R12A, PHKB, MTREX, COPS2, DDHD1, PLEK2, RABGAP1L, USP1, TPGS2, DENND4A, PSMB10, STRBP, COP1, ELOVL5, PSMC5, CTRL, ITGB3BP, CSNK1G3, NUP37, NF1, PARD6A, ENAH, THAP11, EPS15, HDGFL3, PCNX1, GRB2, IPPK, TLX3, MARVELD3, MACROD2, ACYP1, RANBP17, RAB14, SLC30A6, SND1, NR2E3, HIPK3, KCNIP2, SEC22A, LCAT, PRPF39, DTWD1, EXOSC10, UBE2H, TTC17, MLH3, EVI2B, TRAF4, CBX1, CNNM2, RBM15B, LARP7, EIF2S1, HERC1, PDCL2, CABIN1, ERBIN, ZBTB26, KLHL28, ZCCHC7, RAB13, AP1G1, C2orf15, TOGARAM1, NNT, SDF2, NEK8, YARS2, SLMAP, MAP4, DPEP3, DMTF1, STK17A, GSK3B, ALG6, PI4KA, ACD, CDC25C, TPST1, PTK2, DKK4, NFU1, ATP6V1D, SERPIND1, RPL23A, LRRC4, FGFR1, SLC24A1, CORO6, LETM2, RAB34, DDX42, EPB41L5, RAPGEF6, DMXL2, ZMPSTE24, TSNAXIP1, TTC3, NAE1, PSMD14
Column: pgen.0020142.st001.xls-European-African

Genes (419): LRRFIP2, SMARCC1, GPR52, VPS13D, ZNF148, MELK, SCMH1, EHBP1, PIK3R3, SUPT3H, PPP1CB, RRP1B, RAPGEF6, SLMAP, PPP1R12A, DENND4A, LPAR6, ZBTB26, H2BC12L, DNAH7, ACTR1A, RARS2, SND1, PROS1, ANGPTL2, CDK8, VCL, GHRH, GARIN2, MARCKSL1, INSM2, ENTREP3, RALGPS2, HCN3, ITCH, SESTD1, INVS, FAM13B, STRBP, RB1, NEO1, EPB41L5, CLASP2, ANKRD17, MAP4K4, NR6A1, PPP1R12B, FGF2, MED13L, RASAL2, PCCB, KIF18A, DSCC1, TTC17, ARID2, SGSM3, AP3M1, ADD3, PAPLN, ZC2HC1C, ENAH, ANXA7, DCDC1, RERE, PRKDC, STAG1, ADK, IFT80, EPB41, PPP3CB, BTRC, GDPD1, LCORL, COPS2, MRPL33, MYO9A, ASPN, ZFAND3, SHOX2, NEK9, GPR22, CYP2R1, PDE3B, ANKHD1, ORC1, ITGB3BP, MIPOL1, PBRM1, AKIRIN2, RALGAPA1, TRIP12, MYCBP2, OMG, RBL1, TASP1, GNRH2, MAPKAP1, TMED10, GAB2, OTX1, FAF1, DENND1A, ZNF461, BLZF1, PAX6, PKD2L2, ORC4, ZBTB3, LRRC4, FGF7, DUSP12, CCSER2, HBP1, BCAP29, MLH3, MROH8, GALK2, TMEM234, PDS5B, LRRC70, ZNF529, CDC42BPA, DDX10, MRPL13, SLC24A1, GOLGA4, ENTPD1, NUMA1, MARK1, VPS13B, CEP85L, RUSC1, FAN1, NFAT5, RBKS, AUTS2, PHF20, NEK1, ATM, FBXO36, EIF2B2, FAM135A, UBE2R2, MCM4, GSK3B, LAMA3, VPS16, RPN2, PPP6R3, HSD17B12, AGPS, NUMB, SYNRG, CDKN2C, DZIP3, TUT4, RCBTB2, GPR21, ANGPTL1, DIMT1, CSNK1G1, POLR2G, MAST2, MED1, PLN, SBF2, FCHSD2, ATF6, ARHGAP12, RABGAP1, MRTFB, ELP4, WDFY2, ADSL, TEX10, ARFGAP2, TECPR2, USP54, ANKRD9, ECM2, CNOT8, DMXL2, UBE2H, ANKHD1-EIF4EBP3, RNF121, HCN1, G2E3, ORC3, KMT2E, CLN6, RPS6KC1, PIGU, PAK1, TRIP4, RANBP17, ARL13B, DHFR2, UBE2T, IL21R, NUBPL, RABGAP1L, ARIH1, NME7, SPATA6, MAP1LC3A, SCFD1, ACACA, RSRC1, NQO1, NR2E3, NF1, SCAND1, MRPS27, POU2F3, NXF1, MYOT, EIF4EBP3, MAGI3, BIRC6, AFG2A, CLK2, GPHN, USP1, PARP8, TRIM37, UBE3B, GTF3C1, APBB3, DYNLRB1, MRPS26, POLK, ARHGEF12, ZNF839, CINP, GNL3, PTPN4, METTL15, UBAP2, ITIH1, MSS51, TBC1D19, DTWD1, REV3L, FDPS, TLX3, PKLR, SPECC1, PTCD2, MAN1A2, ERP44, NIPBL, PRIM2, DIS3, ANKRD12, ITIH3, SCAMP3, CDK13, ROCK1, AIMP1, IPPK, KAT6A, ZBTB6, UBR5, PSMA1, ZFYVE9, SRPK2, FKTN, KCTD10, SERPINA10, CTPS1, DOCK3, MRTFA, ACAT1, SKA2, CHN1, BABAM2, MUSTN1, ABRA, ATG5, RALGPS1, CLASP1, BCKDHB, CEP350, NUP37, EVI2B, CSPG5, DHX30, PCNX1, SYT2, DNAJC24, MLH1, STX5, COX6C, PRKAR2B, ACER3, NUDT6, BBX, HSF2BP, FAM184A, ZEB1, NDST3, KPNA6, RAB11FIP2, ALMS1, SNX22, GGT5, ZCCHC7, TAOK3, ATP1B1, UBE2E2, ANGPTL3, COQ8A, CYP51A1, NOL8, KATNIP, EVI2A, COPB1, FAXDC2, OLA1, NSUN3, TADA2A, KIF2A, SFMBT1, DENND1B, FOXJ3, CCDC7, CERT1, TAF6L, ITIH4, OGN, IL18BP, WDFY3, ASH1L, SYCP1, ASCC3, NPL, CLCN3, FBXL20, ACVR2A, PCED1A, COG5, TRPM1, PCLAF, OXR1, GBA1, SDHAF4, IQCC, CHD9, POGLUT3, EMSY, IPO11, STX17, SUFU, DOCK7, DHX9, AKAP9, MAP4, ADAMTS19, HDAC1, TAF2, ERCC8, PPIB, MAN2A1, SPCS1, SPAG9, SLC35A4, SESN1, PMCH, SMC4, CALML4, ZNF382, SLC35A1, PPM1E, FUT8, XPR1, EIF4G3, PPP4R4, DUSP14, CCNY, DUS4L, OMD, PACSIN3, NCOA2, NEK4, ALG6, LCK, IARS1, EPC2, BRAF, EPM2AIP1, SLC39A10, ACYP1, PKN2, PIAS1, MANF, ZMYM4, TRIM59, NR1I2, SENP8, DDX52, CIP2A, CRB2, KIF1B, SPDYA, GLT8D1, EIF3I, SCAPER, RBM15B, ZNF567, TMEM39B, PIBF1, ASAP1, CD2AP, NPAT, PTPRA, ISL2, MTBP, NDUFV2, C10orf95
Column: pgen.0020142.st001.xls-European-Chinese

Paper: PMC1560400
